Gene lists read by software from the paper's tables and supplementary files (Rummagene). Names were converted to human gene symbols, whatever the organism studied; row order is not kept.

Genes (8): DDX60 POLR3G G2E3 HK2 SHANK3 SASS6 CPEB3 B3GALT1
Column: DataSheet1.doc-0-Genes
Caption: Click here for additional data file

Genes (1960): TIMP3 CHRNA3 PCMTD1 MYBPH MAP3K12 MCM2 EPHB2 NTF3 PDCD11 SH3YL1 IL34 NUF2 ITGB4 MGST1 MED13 C1QTNF5 PYROXD2 FGD5 RNF149 GUCD1 TM9SF3 CADPS2 BMP7 SOWAHC EGFL7 GAB2 UNC13B PERP SUPT4H1 ITSN2 STK32C RAB2B PRR18 EIF5A RARRES1 ITGB3 SCLY KIAA0408 HSPA5 TMEM47 NRBP2 CD93 GLIS3 FICD CENPW RBPJ ARHGEF12 CADM1 PDE3A MND1 ASTN1 VPS13B FASN MT-ATP6 ZBTB18 NDC1 SCD SFRP1 CDC45 TGM5 PIK3R5 ATP2C1 ETFB CD83 FADS6 BCL2L11 PROCR TNN ARPP19 CCNB2 PCSK5 ADA TBC1D30 PPP1R9A ADAMTS3 PDZD2 SLC12A7 NEFH TMEM200A GRK5 NT5C NPAS3 STK3 OIP5 MAN1C1 BIRC5 FOSL1 RTN1 WFDC2 TACO1 SUMO3 SVIP NCKAP1L PEAR1 GCLM EEA1 FAT2 KRT10 EPS8 MAN1A2 COL12A1 ATF6 NUDT8 CARD10 LEMD2 COG5 CENPT CPNE8 KLF11 NUDT15 ANK2 PSMB8 SERPINE2 ZNF277 NPR3 INHBA CACNA1D CNR1 NQO1 INO80D PHGDH ZNF397 MAPDA GGPS1 BUB1B FBXL17 LNPEP FAM131C PLXNC1 TRPC6 KAT6B PDE1A MAGI2 CCDC12 LMNB1 PTPN18 FBXO16 EIF1AX PLPPR4 OLFML3 ZNF652 PRC1 FSBP EMG1 GALNT16 CALD1 PLAC9 RTTN ETV1 TMC6 MAP3K2 CANT1 NEFL CCN5 NKX6-1 AREG PAFAH2 JKAMP CAPN5 KCTD16 RDH10 SLC16A7 ITGA8 PADI1 CITED4 STAG3 ZNF383 PIDD1 OCIAD1 ELF3 GP9 ZNF527 SYT11 RABGEF1 RYR2 SIRPA FGF10 GABPB1 REEP2 DNPEP RPH3AL SOBP TMC8 PALD1 ANKMY1 KCNMA1 TSEN54 SHISA4 AFAP1 CIDEA MYO1B PPP1R12B NBEA PORCN FAM222B HAUS1 CFD NEBL PNKD F2 ARID3B KLK5 ZNF181 ATP5MG CCDC102B OXLD1 CLIC4 CNKSR3 CXADR HOXB8 RPS6KA5 PNPLA6 LDHB LAMB3 SYNC UEVLD BUD23 CBLN4 MATN4 CCT7 TMTC1 GFPT2 LRP10 ARID5B DCLK2 TAF15 RWDD4 EEIG2 PSMD12 RRAGD SYAP1 NCOA2 FGF5 TST TGFA FAM107B DSP MT-ND1 TRERF1 MYH7B ZC3H13 PRR5 MTMR11 SLC25A37 KIF2C BMP1 TTLL7 GPR155 NPHP1 SLMAP PTCH1 KCTD9 REC8 THBS3 EID3 SDR42E1 ST14 PTX4 METTL26 SNX15 TCF21 NFXL1 MMP12 ARL4C FOXN2 NRAP HAAO ZNF414 DIAPH2 SIAE INHBE XKR5 LATS1 CAPRIN2 ARNT2 FGF19 RPAIN HAUS8 MAN1A1 KLHL11 HECW2 SELENBP1 PTGFR RND1 MRPS24 MMADHC NSL1 PAK1 SLC40A1 NXPH4 NR1H3 PRELID2 FBXL22 MIMS1 PSMB9 MAFA RHBDF2 CEP76 F3 KDM7A C2CD2 TMOD1 TTC9 PCBP4 DPPA5 SNRNP25 NGF TBC1D2B COL6A3 CACNA1H CCND1 MAD2L1 RARRES2 ADM FBLN1 RRP7A SLIT3 CFAP44 PRKD1 OXTR MACROD1 MT-CYB RBM44 MELTF FAM180A PURA NOD1 DENND5A AMD1 EMID1 NEK2 CHST15 RALGAPB SSPN DAB1 MAPRE2 MDK SOS1 AIPL1 THUMPD1 ATG9B RRAD LRRC20 TMEM26 RPA3 EPAS1 PRSS33 ELAC2 TUBB4A AURKA SRRM3 RAB27B DLL1 POLQ PODXL HOGA1 CTXN3 FGD3 NADK2 ALKAL2 GNAT1 FBXO30 CHMP2B ASPHD2 SLC9B2 RPL10A BRCA2 KMT5B ITGB6 ZC2HC1A FLI1 CD96 VIM IWS1 PKMYT1 DUSP4 CHDH XRN1 SRI BTBD6 SCARA3 FERMT2 GALK1 FBXO28 RASSF9 DGKZ PTTG1IP EDNRA RGL2 CLCF1 ITGA2B PROKR1 DOCK5 PSRC1 ITGA11 CENPE COL26A1 MYLIP MST1R EMILIN2 HTRA3 ZHX2 CLCN4 UBE2S CABLES1 GLRB RAB11FIP2 EXOC3L4 SLC38A4 PRADC1 GIPC2 SNX7 NPHS2 TNFAIP6 MALT1 GPR87 AHRR USP25 VWA7 CADPS GZMA THBD ENHO THBS4 IFRD2 LY96 APOA1 LIN7C ARHGAP6 RANGAP1 ZMYND11 NFATC1 ACSS3 TENT4B CLSTN3 SLC38A7 EFEMP1 LRP4 TMEM132C PHLDB3 C3AR1 CAPN6 SDCBP2 DNAJC10 KLHL15 EPHA3 ST7L HMGB2 RASD2 ZRANB2 DNAJC6 SLC12A2 EPGN CCNA2 IGF2BP1 PTGES3L GOLGA2 ACY1 CDKN3 DOK6 PLK1 AKAP6 SELENOT FSD1 TRPM6 IQGAP2 NKX2-2 MAD2L2 MSH3 CRNKL1 MAF BDNF FOXC2 ARHGDIB MED14 SALL1 SAC3D1 ELOVL3 LRRC25 MRPL55 COXFA4L2 PIR GNA12 FAM193B ITPR3 CAB39 ESPL1 CES1 GLI1 NEDD9 IL17RA SMC2 GNE CCDC88C ZNF503 GULP1 ZNHIT2 RASL10B SPACA9 ECM1 THAP2 GRAMD2B XPA CHIC1 LARP4 HDAC9 FIG4 PCGF5 PKDCC HTR2A RYBP TNIP1 YIF1B GDF1 PTGFRN LSR GCFC2 EVL MBLAC2 WDR44 UBE2T CAVIN2 RIN2 ISLR MAOA PLCB4 VCAN MUC19 CCN4 F2RL2 TRPC4 OCLN PTRHD1 CORO2B GTSF1 RGCC ABHD12 NCOA1 TRAF2 KRT23 LPCAT2 HJURP CEP19 SH2D5 PCDH1 ACTG2 LRRC10B MMP7 BCAT1 MS4A10 CCDC68 MMP25 ADAM7 DTX4 TRPA1 MAT1A ZBTB41 GOLM1 SACK1D H3C6 SNX20 CCL2 LRATD2 TCF19 MYLK2 LTBP1 ZEB2 HOXA5 UBALD2 ROM1 TOMM40 DYDC2 NSD2 SEMA5A SLC29A4 SELE IFI35 NIM1K TMEM184A NT5E GPRC5C MYBL2 YTHDF3 LMO7 ORC6 CSGALNACT2 PKNOX2 SYS1 CDCA5 SDK1 RHOBTB1 TRUB1 PGBD5 FOXF2 CLMP MORC3 MCTP2 TMT1A SRRM1 MMP17 CENPL PALLD RPA2 RTEL1 GEM TM6SF1 BBS2 RORA GRIK3 BTG3 CTC1 LY6E CSDC2 SPC24 TRIM14 ROR2 SEMA6B UBE2V1 B4GALT5 PIAS1 FGF7 NHS GPC1 KCTD17 KNTC1 EGR1 WWC2 PLEKHA3 ZNF10 SLITRK6 FXYD6 SAYSD1 TMEM258 CRABP2 NAPEPLD PDP1 SNPH CEP72 MT-CO2 NEXN ZNF385B CENPX PPCDC CBX6 RAPGEF3 RAD54L RSU1 RABGAP1L KNL1 PPARG CDH1 PHKG1 TSTD1 DCLRE1B PHYH CDCA7 EXOSC6 DNAI3 IGSF9 ICAM2 GPALPP1 KLHL9 DNAJB4 BBS5 INTS2 CPXM2 NCOA7 HAUS5 MATCAP2 CLASP2 PTPRE CCDC80 SDAD1 LTBP4 KIF20B STX16 TCHP QTMAN ERBB3 IQGAP3 PTPN22 EFCC1 PGAP6 SUB1 HAUS7 MUC5B FOXG1 PTX3 CD109 CRTAC1 RCAN3 WIPF1 ERICH5 FEN1 ARRDC3 CISD3 TOR3A ZNF354A GMPPB TUB SEMA4B CDH18 SEMA3F APTX NCAPG KCNG2 CXCL14 IL18R1 INTS11 MT-ATP8 SEMA6D RASL12 TUT4 TPX2 GTF2H3 PROM1 CASP7 ABCG2 NOX4 CCL20 ZNF514 SGTB WNK4 DDX3X MST1 PRKAA2 MMRN2 TM4SF1 RNF223 MT-ND5 SIX3 ZNF662 CSGALNACT1 NUP210 TARS2 CAMKK1 CDK1 CYFIP2 PDE8B MUC4 RACGAP1 JUNB CMYA5 B3GNT2 ZC3H11A KIAA1143 TMEM139 FMO3 STAG1 GABRP SACK1H FMNL1 MARVELD3 SYTL2 PIGY S1PR1 TRIP13 LIMS2 RTL5 CDKN2B KDM6A RASGRF2 RNF122 ACTB GLCCI1 EPC2 EYA1 MEX3B BPHL ADGRB1 SLIT1 ABCB9 TOB1 LHX6 FBXO39 CRYZ ALDH1A1 STN1 CDH6 TAF2 AQR ITPRID2 CLN8 RDX ZCCHC2 CLDN4 ZNF432 E2F1 HSPA4L ARHGAP28 GGACT HSPA12B ALDH1L1 CITED2 PDZRN3 GLUD1 TSPO RAI2 TBC1D23 XIAP GPR39 DMC1 RECQL4 TUT7 PCDH19 PLPPR5 MSANTD2 ITGBL1 BCL7B ARHGAP18 TROAP TP53I11 RBM6 ADAM8 MT-ND2 PDE5A HACD1 NIBAN1 DLC1 TRH IFIT2 CARD11 REXO5 POLR3F CACHD1 SRPX RNF144B CLDN7 MELK ANGPTL4 BACH2 JADE1 CIT PTPRN IGSF9B CHRM4 ARSA PPP2R2B LRRC27 SORBS1 LIF ZNF22 AKT3 MIPEP SLC33A2 NEFM DCX TSPYL4 TBX20 CHMP4C SPIN1 CCNB1 CEP41 TEX30 HOMER3 KRT18 TOM1L1 SHF CENPI KCNK4 CDKN1B FUOM EPOR ARHGEF39 USP9X CEBPD CDC14A TRPV2 TKTL2 ZNF24 OSBPL10 AOX1 MMP13 CCNF ICAM1 STXBP6 ANTXR1 TSPAN14 TXLNG C5AR2 WDR62 TRPM7 DCAF13 HASPIN PIK3R1 EXT1 MYLK MRPL12 ZNF658 HMGN2 ISG15 DCP1A INSYN2A SPNS2 TYRP1 PGM5 TAP2 ZBTB1 RNF187 AMPD3 CHTF18 TMC4 SPOCK2 ECEL1 ZNF79 GPM6A BAK1 RBP5 YOD1 MACF1 ZNF395 PAWR MFAP2 SERPINB2 CSMD2 CDC50B PYURF PTGS1 LPL SYT12 TNFRSF11B IGIP PAOX ARSG CENPN STXBP2 HPGD PUM2 MB21D2 SLC44A3 SLC45A3 PLEKHG1 ENTPD6 NADK MATN3 TIPE1 LRRC75A FAM199X DCLRE1C PRAG1 BRIP1 MFSD6 PCCB CCN2 RHOD TMEM238 DPT TTN AK1 CAMKMT CSRNP3 RPRD2 CDKN1C LNX1 CLDN12 TATDN1 LUM NKRF CCDC85B GDPD5 ADORA2A AFF2 SYDE2 MUTYH ST8SIA1 CMSS1 PRELID3B ZNF215 ARG1 SESTD1 DEPDC1B PPHLN1 MRC2 C6orf141 DENND10 PTPRM IQGAP1 HEY2 FAM234A IFI6 MEIS1 NCAM1 PC COTL1 NDNF FGF9 FOXS1 GPRC5A OSBPL11 TENT5C PLXND1 RPS4X ERCC6 ABTB2 FAM120B PDIK1L ZNF473 HYAL3 KCNAB2 MSANTD4 PLEKHA6 EML6 PIM2 TMEM254 HELB MCF2L PLLP HSPB8 PLPP3 NCAPH2 TONSL PCYT1B TARDBP CREB5 SEMA4D TRAIP DHRS3 DUSP6 WDR90 FBLN2 TMEM158 SEL1L3 GCSH TNRC6C FZD2 KIF21B KCNJ12 BRD4 ZNF316 ALCAM VPS37B GK COL17A1 PPA1 ENTPD5 GGT1 COMMD4 PAG1 GLRX DRAXIN PCK2 MORC4 HINT3 FMNL3 TMEM40 SOCS3 NR1H4 SLX9 ITGA7 GATA4 CIB1 EGR2 ZNF423 MYO5B ARAP3 RPL36 TACC3 MAP3K13 ATL1 MSX2 PGM2 KCTD6 STARD5 TEAD1 ZNF436 MYO7A ADIRF ACKR2 GEMIN6 SPINT1 CLSTN2 NME3 NDUFV1 TRMT13 PCP4L1 KIFC1 MAP2 EDNRB RSAD1 NMNAT3 B4GALT6 SPSB1 EGFLAM ROBO2 BCHE TPRG1 GPX3 CD40 ADRA1B B4GALNT3 NKAIN3 JAZF1 ADAMTS12 SPNS3 ABHD15 POLD1 HSPA2 EMC10 EME1 AMZ1 IL16 POLE FAT4 PTPN21 WT1 SLC2A13 FGD4 PRIMA1 ANAPC13 FHDC1 DSG2 CDC20 TMEM229A SLC3A2 NRN1 BBS12 CBLN1 SURF2 DDR2 DAB2 PPIF CCNB3 FOXP4 RBM46 GPD1L MYH14 DDX6 POP1 SIVA1 AP5S1 CEMIP DPP4 FAM3D OLFML2B KIF20A LURAP1 HMMR ASPA GPC6 FAM13B LPP IKZF4 KLHL3 LCP1 AURKB RELCH MOXD1 MYDGF PHC3 CD320 PTGDR2 SLC7A7 XG TMX3 STIL BCL2L12 MAP1B PLCB1 EFR3A MFF CLEC14A RPL29 HCFC2 SPINT2 NECAB3 PLEKHN1 OSR2 PROSER2 LSP1 SFXN4 RNF24 CLDN11 EDA GDAP2 CATSPER1 MMP3 SPG11 CHAF1B PXDN GMPS SACK1B SSB TRAPPC6A GRID1 RICTOR ARL4A PRPF38B H2AZ1 TYRO3 ADAMTS8 EEF2KMT KAT6A MDFI SPAG5 CD302 RNF215 CTPS1 NPY HLF PRKAR2B CCDC149 CACNG7 EBP ASPM ICE2 ZFX MED13L CACNG4 TET1 INCENP SPTBN2 RTN4RL1 OXCT1 CD247 HSD17B14 SCMH1 CYGB KIF26B ACE DBT MME FAAP24 CENPM MBNL2 GALNT4 LAMP2 KIF21A MLIP ANGPT1 PALMD ZBTB20 GCNT4 SCAF8 RPS9 NAV2 ASF1B NDUFB2 TRAF5 ARHGEF5 ICAM3 NCAPH GINS4 OSBPL9 ACACB RB1CC1 FANCA ZSCAN25 AKR1B1 KIF22 TK1 MAB21L2 PPOX KIF24 DISP2 IDE PLEKHJ1 HOXC5 TGFB3 LOXL4 CAMK2B IER5 ACSS1 UPP1 PTTG1 CLMN MLLT3 NKD1 MCM3 MAPK1IP1L FILIP1L DAPK2 PLTP ACVR1C PIMREG EEF1D ELFN1 CCL5 CACYBP UFM1 DNER RBCK1 FANCC MMP15 CTHRC1 MKX CYB5A BAIAP2L1 EBF3 PACSIN1 DLX3 GRK4 VASH2 LAMC2 COL6A2 PANK3 EPDR1 MMP1 RAB11FIP4 NFATC2IP PLBD1 TINAGL1 CLEC11A POFUT1 ACAD9 LRP2 INO80C CRIM1 MARVELD2 CMKLR2 JOSD1 SNCB PAX1 PJA2 TYW5 STK35 PRR16 TP53BP2 VSTM4 HSD11B1 GIGYF2 UBE2C MTSS2 CALCRL ARMCX1 TMEM59L CDC25B CLEC2D DIO2 C1QL3 GPR68 CREBRF EIF3F B4GALNT1 PRDM1 MAPK8 FMO5 SAMD12 MUC5AC SMCHD1 MXD3 NEURL1B NEURL1 TARBP1 UBE2D4 CHMP1A CHM MOB1A NARS1 SFXN3 PUSL1 GPX1 DSC3 CDON ALDH4A1 AGO2 CNTROB DES NXPE3 CDADC1 NCALD MTMR9 VSTM5 OSBPL1A RTL6 CCDC25 ATP5MC1 MTSS1 SNAI2 POLA2 UFL1 UBASH3B CRISPLD2 SWSAP1 SLC7A11 SNAI1 SESN3 PDP2 FLT4 MALL SEMA3E TMEM200C OAF JMJD4 SGCD BOC RAB6A HTRA2 DOCK4 CREB1 FAIM2 HMCN1 ZWINT TFAP2A LYPD6 ST3GAL1 GINS2 PAIP2B P2RX5 PLEKHA5 PDLIM4 CFB TTYH2 LGALS9 GLRX5 GINS1 SATB2 CDCP1 BST1 ARL5A RAB30 PTEN VCAM1 IMPG2 ASB2 SYNE1 CTSC WIF1 CX3CL1 CALY CCDC112 GAA LGALSL KIF15 TAOK3 SRL ANKH MAPK8IP2 KLHL20 EFNA5 TMSB15A IGDCC4 CDT1 NREP DHRSX ANO1 GUCY1B1 RAB5A CENPA RIPOR2 SEC62 KRT19 S100A11 PDCD6IP GREM1 TMEM237 MT-ND4 TTC33 TEC MKI67 XRCC2 SACK1F FOXE1 FURIN HSPB7 ZC3HAV1L GALE KIF18B IL33R MYSM1 DACH1 SYNPO FOXN3 AHCY BBX DDX39A RNASEH2B POC1B GAS2L3 PDSS1 FAM110A DUS1L CPM ASS1 NBEAL1 DPH6 LTO1 TMTC2 DCTPP1 AGTR1 PM20D2 RANBP6 NUAK2 MTTP FOCAD UBXN7 CDCA4 SORCS2 TRAPPC5 SLC43A3 HYCC1 ADGRD1 ZNF331 NDC80 RAP1GDS1 ZNF425 PLXNA4 SCUBE3 PLAT PRKAR1B AKAP12 CADM4 ALDH1A2 FOXM1 FAP PDHA1 SLC25A33 USP45 FRG1 UBXN4 CACNA2D2 PASK SOX9 SH3BGRL CERS6 ISLR2 SULF1 IGFBP4 TMEM245 FAS SHCBP1 GLRX2 GCNT1 KCNJ2 ATP9A SLC22A23 TNS3 METAP1 DMKN MAST2 DSEL TMEM67 B4GALT2 PEX11G CRB3 DCAF17 MAMDC2 NR3C1 MAML2 CENPF USP28 EML2 HHIP NR2F2 SDHAF1 RIC8B VPS50 SNTA1 GZF1 HMGB3 DYRK2 KIF1C MAPK4 HIF1A MCM7 ELMO3 ITIH5 SGO2 ZDHHC17 STK36 RASSF5 PPFIBP2 EPPK1 HMX1 COL7A1 RPS6KA3 MT-ND4L MCM5 NR1D2 FANCD2 LZTS1 CDCA8 NGFR MAL2 SFN LMCD1 MRPL15 WDR59 PPP2R2C ETHE1 EHBP1 DEPDC1 UNC5B FAM25A CKS1B DIXDC1 NFKBIB SCRN2 SLC46A2 TSPAN2 PCOLCE2 SLC2A4RG DRGX KLHL23 FRZB TAF1 AP1M2 BMF PTHLH COL24A1 TMED3 HSD3B1 ATP2B1 ADAMTS14 CDK18 NGEF TOLLIP UBE2QL1 ADAM23 RPS6KL1 TUBA1A ZEB1 PHKG2 FAM171B PLCXD2 PLCD1 ADGRL3 FPGT RMP64 QPCT ABI3BP EYA3 LRRC4B PIK3AP1 LIMK2 ADAMTS4 FN1 ZCCHC12 MAL MTARC1 CCNH MRPL57 MEIS2 NCS1 RGS4 EPS8L2 ANGPT2 TLE2 EIF4EBP3 MIDEAS MT1A TRAPPC6B STMN1 GRAMD1A TNFSF15 RRM2B KCTD14 PITX2 PAQR5 ARHGAP33 MTREX CREB3L4 TIPARP MANEA ACHE TTC12 CASTOR2 PELO LRIF1 AURKC TMEM220 PIF1 MT-ND6 CYP51A1 RHOJ ANKRD50 GFOD2 TMEM176B C1GALT1C1 MPP2 RERG PREPL TXNRD1 VCL DR1 RPS6KA6 DIMT1 P4HB EDIL3 PKD2 GUCY1A1 TNS4 TCEAL9 OTULINL MOAP1 PHYHD1 ZBTB38 RNF11 TRIM33 GATA6 DSTN SPOCK3 COL4A5 ACKR3 AMACR TOP2B P2RY1 FRY NXNL2 FYN PMF1 LIMS1 SIK3 ARHGAP27 CCDC172 DLGAP5 CAMSAP3 KCNG1 DSC2 NR4A2 COL11A1 UNC5C ABCB1 NSD3 SHPRH THBS2 ITGA1 NUDT1 CBR4 IL17RD GFRA2 MEF2C NUP62CL USF3 DEPTOR CNOT6L ITGA9 ACADSB PPM1A GIMAP7 PDK4 NALF2 ADGRG1 LEF1 TTC28 ARHGAP8 MGP TTC21B ZNF25 MAPK13 MYRF SCD5 SHROOM3 LRRN3 DENND2A TRMT5 WNT5A TAF9B PSMC3IP PHACTR1 EPHA1 BBS10 PER2 LIPM ETS2 CRYL1 LRATD1 IL11RA TGM2 SPRY1 OGFR MAP3K5 FMN2 FOS IGF2 SERPINB9 ZFP57 SBF2 MSRB1 ITGA2 CLIC6 MT-ND3 SNX2 WAC XYLT1 SLC6A6 LAD1 TRPS1 DPY19L2 ZNF112 NPAS1 RMI2 PKIB RND3 CXCL8 AP1S3 SELENOP SLC10A6 RGS22 PALS1 DLG2 PLA2G3 SYNPO2 GPC2 SLC6A4 DIRAS3 ACTA2 CFH FOXF1 MISP3 DLG1 USP37 PHLPP2 CEL SCN9A ZFHX3 TICAM2 PTGIR S100A6 ZDHHC2 NCAPD2 SRPRA DYDC1 PITX1 SSTR1 ADCY4 OGFOD3 UBB ENC1 MYH10 TCTA PAPPA TMEM65 FST PRR5L ZNF84 SLC16A11 PYROXD1 SLC1A1 CNOT2 PLXNA2 F2RL1 GTF2A1 SDK2 SLC25A24 KRT8 ATOX1 EFCAB8 NELFE CBLL1 ENTPD4 PYGB MASP1 RPL13 HSPA12A SLC25A5 FER DPEP1 LAMA3 HOXC4 TMEM106B PLSCR4 TRIM52 EIF1AY KLC3 LIG4 MT-CO3 DDHD2 ALKAL1 ARL4D TOX3 CAPZA2 CDCA3 SPP1 KCNA6 CHFR UNC45B PDZD8 PLPPR3 DTYMK OTULIN REEP1 CCDC181 WNT11 LIPH S100A1 ZNF287 P2RX7 COL23A1 PICALM HBS1L KCNT2 LHFPL6 PEX5 DSCAML1 AFF1 KBTBD3 KIAA0040 SFRP2 ISM1 PDXK RAVER2 C9 FIBIN DLG3 HTR1D SMAD3 DNAH17 PDZD4 NALCN CHKB B3GNT3 IRAG1 FANCG MYNN CEP97 PSIP1 JAM2 CKS2 ITGA5 SEMA7A NPM3 RWDD2A ICOSLG GGH KLHL7 LYST DDO WDR12 NIPAL1 PROM2 PHF19 TTC23 BNIP2 BEND6 HTR7 CD44 SERINC2 KIF4A RERE GNG11 TRPC3 RAB27A GRIP1 PLXDC1 RNF38 LRRK2 ESRP1 WASHC4 CAST LTA4H THSD4 RHNO1 USP53 RTP4 PIWIL4 ALS2CL SAPCD2 GRSF1 LRRC58 LMAN1 DCLK1 ZNF33B AAAS RPS23 TNFSF10 APLP2 ZNF471 SHLD2 RAD51 PKP3
Column: DataSheet3.xls-LL-vs-TL_filter_annot-Unnamed_18
Caption: Click here for additional data file

Paper: PMC8814526
